Paper: PMC8412829
Gene lists read by software from the paper's tables and supplementary files (Rummagene). Names were converted to human gene symbols, whatever the organism studied; row order is not kept.

Column: jir-14-4245.nxml--Metabolism
Caption: (Figure 5B), and the top 20 hub genes were selected according to node degree (**Table 3**)  List of the Top 20 Hub Genes Associated with Metabolism or AutophagyGene NameGAPDHMYCPTENHSPA8HIF1AEP300HSPA5SQSTM1HSP90AB1VEGFAMCL1ABL1RAB7ACDKN2APARP1TSC2EEF1A1RAC1DNM1LP4HB
Genes (20): ADSS2, AHCY, ATP5PB, CS, DLD, EZH2, HPRT1, ITPA, LDHA, LDHB, MDH1, NDUFAB1, NDUFS3, NDUFS8, PHGDH, PLCG1, SDHC, SHMT1, TPI1, UQCRC2

Column: jir-14-4245.nxml--Unnamed_2
Genes (20): ABL1, CDKN2A, DNM1L, EEF1A1, EP300, GAPDH, HIF1A, HSP90AB1, HSPA5, HSPA8, MCL1, MYC, P4HB, PARP1, PTEN, RAB7A, RAC1, SQSTM1, TSC2, VEGFA
